Source: Rummagene, which extracts columns of genes from supplementary tables. Genes are given as human symbols even where the study used another organism, and not in the table's order.

Genes (7): SOST, SPP1, TNFRSF11B, TNFSF11, DKK1, BGLAP, ACP5
Column: jci-135-184325-s138.xlsx-Fig_11B-Unnamed_0

Paper: PMC12547992
